Paper: PMC6854708 (part 4 of 17)
Source: Rummagene, which extracts columns of genes from supplementary tables. Genes are given as human symbols even where the study used another organism, and not in the table's order.

Column: 12920_2019_586_MOESM8_ESM.xlsx-gene_by_patient-Unnamed_180
Caption: different sizes of differentially expressed genes for different patients (Fig. 4a and Additional file **8**)  Additional file 8: Table S7. IDASeq analysis
Genes (11): LTBP4, SERPINI1, DUSP23, NPR2, OSGIN1, ZEB2, MFAP3L, ITGB8, SLC44A4, DUSP5, TNFSF13B

Column: 12920_2019_586_MOESM8_ESM.xlsx-gene_by_patient-Unnamed_181
Caption: different sizes of differentially expressed genes for different patients (Fig. 4a and Additional file **8**)  Additional file 8: Table S7. IDASeq analysis
Genes (12): SERPINA5, RNF187, GSDME, NCALD, SLC39A5, PON1, LYZ, CDC50B, ANKS1B, KITLG, DOCK11, POU2AF1

Column: 12920_2019_586_MOESM8_ESM.xlsx-gene_by_patient-Unnamed_182
Caption: different sizes of differentially expressed genes for different patients (Fig. 4a and Additional file **8**)  Additional file 8: Table S7. IDASeq analysis
Genes (12): BCAM, COL4A2, MUC15, PLA2G12B, CCR5, IFT27, ACBD4, PTPRS, KLB, DGKE, MXRA5, RGS16

Column: 12920_2019_586_MOESM8_ESM.xlsx-gene_by_patient-Unnamed_183
Caption: different sizes of differentially expressed genes for different patients (Fig. 4a and Additional file **8**)  Additional file 8: Table S7. IDASeq analysis
Genes (12): CHST4, GGT5, GALNT4, ACADL, MMP7, CD300LB, SH3TC2, ARHGEF19, LDLRAD4, ZNF717, GSTA1, BCL11B

Column: 12920_2019_586_MOESM8_ESM.xlsx-gene_by_patient-Unnamed_184
Caption: different sizes of differentially expressed genes for different patients (Fig. 4a and Additional file **8**)  Additional file 8: Table S7. IDASeq analysis
Genes (12): NNMT, SLC25A47, TNR, HPR, GLYAT, KCNJ15, BST2, H1-1, CDCA7, NHSL3, VTCN1, GREB1L

Column: 12920_2019_586_MOESM8_ESM.xlsx-gene_by_patient-Unnamed_185
Caption: different sizes of differentially expressed genes for different patients (Fig. 4a and Additional file **8**)  Additional file 8: Table S7. IDASeq analysis
Genes (11): LRP12, GFPT2, FAM171A1, ALDH1A3, FMO2, SAA2, SHCBP1, WFS1, DZIP1L, ZNF215, SLC22A9

Column: 12920_2019_586_MOESM8_ESM.xlsx-gene_by_patient-Unnamed_186
Caption: different sizes of differentially expressed genes for different patients (Fig. 4a and Additional file **8**)  Additional file 8: Table S7. IDASeq analysis
Genes (12): TRIM31, FAXDC2, COCH, KRT23, COL14A1, BICC1, SRD5A1, COLEC10, CTSF, ELOVL7, MARVELD1, ADAM15

Column: 12920_2019_586_MOESM8_ESM.xlsx-gene_by_patient-Unnamed_187
Caption: different sizes of differentially expressed genes for different patients (Fig. 4a and Additional file **8**)  Additional file 8: Table S7. IDASeq analysis
Genes (12): FMOD, CGNL1, SEMA3A, LGALS2, TREM2, TBX3, NFATC4, TMEM178B, TGFB3, RPL22L1, FBXO17, BAAT

Column: 12920_2019_586_MOESM8_ESM.xlsx-gene_by_patient-Unnamed_188
Caption: different sizes of differentially expressed genes for different patients (Fig. 4a and Additional file **8**)  Additional file 8: Table S7. IDASeq analysis
Genes (12): GXYLT2, ODF2L, SLC10A1, DGCR6, PPP1R13L, TNC, TPBG, UAP1L1, CCR2, GJB6, RASSF4, MANEAL

Column: 12920_2019_586_MOESM8_ESM.xlsx-gene_by_patient-Unnamed_189
Caption: different sizes of differentially expressed genes for different patients (Fig. 4a and Additional file **8**)  Additional file 8: Table S7. IDASeq analysis
Genes (12): ID2, ZBTB18, OGN, CAMK1D, CCL21, HSPG2, HGF, IFI44L, GTSE1, IFI16, CES3, FAM133A

Column: 12920_2019_586_MOESM8_ESM.xlsx-gene_by_patient-Unnamed_190
Caption: different sizes of differentially expressed genes for different patients (Fig. 4a and Additional file **8**)  Additional file 8: Table S7. IDASeq analysis
Genes (12): PRKG1, LIMK1, PBLD, SPRY2, SLC7A2, CDK6, EPS8L3, AKR7A3, HID1, PRICKLE1, ACSM2B, SEMA3D

Column: 12920_2019_586_MOESM8_ESM.xlsx-gene_by_patient-Unnamed_191
Caption: different sizes of differentially expressed genes for different patients (Fig. 4a and Additional file **8**)  Additional file 8: Table S7. IDASeq analysis
Genes (11): CYP3A4, SLC6A20, CTTNBP2, MGP, F9, PYGL, GPNMB, VSIG1, ANXA9, FEZ1, CD300E

Column: 12920_2019_586_MOESM8_ESM.xlsx-gene_by_patient-Unnamed_192
Caption: different sizes of differentially expressed genes for different patients (Fig. 4a and Additional file **8**)  Additional file 8: Table S7. IDASeq analysis
Genes (11): RIDA, AHNAK2, TGFB3, SACS, HMGCS2, FCER1G, SAMD9L, ADGRF4, IYD, SEMA3D, PTPN13

Column: 12920_2019_586_MOESM8_ESM.xlsx-gene_by_patient-Unnamed_193
Caption: different sizes of differentially expressed genes for different patients (Fig. 4a and Additional file **8**)  Additional file 8: Table S7. IDASeq analysis
Genes (12): TDRD1, CD163, MPHOSPH8, HLA-DPA1, MAN2B2, NLRP1, DENND5B, EGR1, EFNB2, PHYHIPL, F3, AQP9

Column: 12920_2019_586_MOESM8_ESM.xlsx-gene_by_patient-Unnamed_194
Caption: different sizes of differentially expressed genes for different patients (Fig. 4a and Additional file **8**)  Additional file 8: Table S7. IDASeq analysis
Genes (12): CYP4F2, PGF, ADCY5, KLKB1, NEB, CEACAM6, PTPA, UNC5CL, IRAK3, DNAH11, ZNF711, FSTL3

Column: 12920_2019_586_MOESM8_ESM.xlsx-gene_by_patient-Unnamed_195
Caption: different sizes of differentially expressed genes for different patients (Fig. 4a and Additional file **8**)  Additional file 8: Table S7. IDASeq analysis
Genes (12): CP, EFEMP1, PARVB, NDRG1, SLAIN1, VWF, TSPYL2, CELF2, HGF, COTL1, TMEM54, HP

Column: 12920_2019_586_MOESM8_ESM.xlsx-gene_by_patient-Unnamed_196
Caption: different sizes of differentially expressed genes for different patients (Fig. 4a and Additional file **8**)  Additional file 8: Table S7. IDASeq analysis
Genes (11): MYRF, KIF20B, ADAMTSL3, PAMR1, OLFML2A, ACSM5, HHIP, MARCHF3, DCN, CHRM3, GPR160

Column: 12920_2019_586_MOESM8_ESM.xlsx-gene_by_patient-Unnamed_197
Caption: different sizes of differentially expressed genes for different patients (Fig. 4a and Additional file **8**)  Additional file 8: Table S7. IDASeq analysis
Genes (12): B3GALT1, SPANXC, MTRF1, ST3GAL6, ALDH5A1, TTC39A, FRAS1, ADAMDEC1, LEMD3, SLC2A9, ALDH3B2, MRC2

Column: 12920_2019_586_MOESM8_ESM.xlsx-gene_by_patient-Unnamed_198
Caption: different sizes of differentially expressed genes for different patients (Fig. 4a and Additional file **8**)  Additional file 8: Table S7. IDASeq analysis
Genes (12): NKD1, POSTN, LYPD6B, CHCHD10, SERPINA4, HILPDA, RBMS3, MMP16, SLC16A10, ACSM2B, CDH11, CYP7B1

Column: 12920_2019_586_MOESM8_ESM.xlsx-gene_by_patient-Unnamed_199
Caption: different sizes of differentially expressed genes for different patients (Fig. 4a and Additional file **8**)  Additional file 8: Table S7. IDASeq analysis
Genes (12): HLA-DPB1, TMEM178B, FGF21, GGH, PROM1, SRD5A3, PLAC8, DDX60L, TSPAN5, PCDHGB1, EGF, ITGAX

Column: 12920_2019_586_MOESM8_ESM.xlsx-gene_by_patient-Unnamed_200
Caption: different sizes of differentially expressed genes for different patients (Fig. 4a and Additional file **8**)  Additional file 8: Table S7. IDASeq analysis
Genes (12): RASSF2, SFRP5, NEDD4, MAGEA10, KRT19, COG6, CD5L, FBXO27, SLC16A7, SLC5A9, MRC2, TSPAN12

Column: 12920_2019_586_MOESM8_ESM.xlsx-gene_by_patient-Unnamed_201
Caption: different sizes of differentially expressed genes for different patients (Fig. 4a and Additional file **8**)  Additional file 8: Table S7. IDASeq analysis
Genes (12): SMC2, ZCCHC9, TC2N, LTBP4, ANGPTL3, HAVCR2, MYO10, CSF3R, KDF1, ZDBF2, RPS4Y1, ADRA1A

Column: 12920_2019_586_MOESM8_ESM.xlsx-gene_by_patient-Unnamed_202
Caption: different sizes of differentially expressed genes for different patients (Fig. 4a and Additional file **8**)  Additional file 8: Table S7. IDASeq analysis
Genes (10): P4HA1, ITGAL, SAA2, CRIM1, MYO1G, LGALS14, CADM1, MAOA, FAP, SLC25A47

Column: 12920_2019_586_MOESM8_ESM.xlsx-gene_by_patient-Unnamed_203
Caption: different sizes of differentially expressed genes for different patients (Fig. 4a and Additional file **8**)  Additional file 8: Table S7. IDASeq analysis
Genes (11): DPYSL2, NNMT, SSBP2, SCPEP1, LAMC2, SLC1A1, OLFML1, FH, SLC6A1, ELN, SMAD9

Column: 12920_2019_586_MOESM8_ESM.xlsx-gene_by_patient-Unnamed_204
Caption: different sizes of differentially expressed genes for different patients (Fig. 4a and Additional file **8**)  Additional file 8: Table S7. IDASeq analysis
Genes (11): FBLN5, TKTL1, PEG10, MACC1, CERCAM, MOCS1, ZNF714, POPDC3, TC2N, ABCA6, COL4A4

Column: 12920_2019_586_MOESM8_ESM.xlsx-gene_by_patient-Unnamed_205
Caption: different sizes of differentially expressed genes for different patients (Fig. 4a and Additional file **8**)  Additional file 8: Table S7. IDASeq analysis
Genes (11): RND3, GDF7, INHBC, NALCN, CEMIP, NNMT, CADM2, HSPH1, MYL9, SLC28A3, AKR1B10

Column: 12920_2019_586_MOESM8_ESM.xlsx-gene_by_patient-Unnamed_206
Caption: different sizes of differentially expressed genes for different patients (Fig. 4a and Additional file **8**)  Additional file 8: Table S7. IDASeq analysis
Genes (11): CFDP1, ITPR3, F11R, IL10RA, NCMAP, FERMT1, PKLR, SEMA6D, DOCK8, ZNF431, GIMAP4

Column: 12920_2019_586_MOESM8_ESM.xlsx-gene_by_patient-Unnamed_207
Caption: different sizes of differentially expressed genes for different patients (Fig. 4a and Additional file **8**)  Additional file 8: Table S7. IDASeq analysis
Genes (11): ADHFE1, PRSS12, SLC22A17, ID4, LXN, C8A, EGLN3, SIGLEC1, NTN1, CCND2, APBB1IP

Column: 12920_2019_586_MOESM8_ESM.xlsx-gene_by_patient-Unnamed_208
Caption: different sizes of differentially expressed genes for different patients (Fig. 4a and Additional file **8**)  Additional file 8: Table S7. IDASeq analysis
Genes (11): ENPP3, TRIM13, NAAA, HJURP, HSD11B1, CTTNBP2, CD84, CGNL1, SLC13A5, EHF, SLC4A4

Column: 12920_2019_586_MOESM8_ESM.xlsx-gene_by_patient-Unnamed_209
Caption: different sizes of differentially expressed genes for different patients (Fig. 4a and Additional file **8**)  Additional file 8: Table S7. IDASeq analysis
Genes (10): SULF2, FAR1, IER5L, GLT8D2, TFEC, MSANTD4, WLS, PRTG, CRP, GPAM

Column: 12920_2019_586_MOESM8_ESM.xlsx-gene_by_patient-Unnamed_210
Caption: different sizes of differentially expressed genes for different patients (Fig. 4a and Additional file **8**)  Additional file 8: Table S7. IDASeq analysis
Genes (11): LIFR, PFKP, C1orf115, METAP1D, KRT15, RERG, CRYAA, AZGP1, LCN2, FYB1, FBXL17

Column: 12920_2019_586_MOESM8_ESM.xlsx-gene_by_patient-Unnamed_211
Caption: different sizes of differentially expressed genes for different patients (Fig. 4a and Additional file **8**)  Additional file 8: Table S7. IDASeq analysis
Genes (11): DIPK2A, APOF, SUPT20H, FAM217B, ITGA9, THEMIS2, KCNE4, KLHL5, ATP6V0E2, ANK3, SUCNR1

Column: 12920_2019_586_MOESM8_ESM.xlsx-gene_by_patient-Unnamed_212
Caption: different sizes of differentially expressed genes for different patients (Fig. 4a and Additional file **8**)  Additional file 8: Table S7. IDASeq analysis
Genes (11): TP53I13, PCDHB1, WDR54, JAK3, MEF2C, INHBB, MGAM2, MPP7, S100A6, IRAK1, EGR1

Column: 12920_2019_586_MOESM8_ESM.xlsx-gene_by_patient-Unnamed_213
Caption: different sizes of differentially expressed genes for different patients (Fig. 4a and Additional file **8**)  Additional file 8: Table S7. IDASeq analysis
Genes (11): GPC5, PI15, TOR4A, SPAG16, RAB11FIP1, MAPK12, NCAM1, MYO1G, PAIP2B, PLG, PIK3CD

Column: 12920_2019_586_MOESM8_ESM.xlsx-gene_by_patient-Unnamed_214
Caption: different sizes of differentially expressed genes for different patients (Fig. 4a and Additional file **8**)  Additional file 8: Table S7. IDASeq analysis
Genes (11): LEPR, IHH, FCN3, SLC23A1, FIBIN, REPS2, IMPA2, AKR1C1, ARSJ, EPO, WDFY4

Column: 12920_2019_586_MOESM8_ESM.xlsx-gene_by_patient-Unnamed_215
Caption: different sizes of differentially expressed genes for different patients (Fig. 4a and Additional file **8**)  Additional file 8: Table S7. IDASeq analysis
Genes (10): PCDHGB3, UBXN10, SLC37A2, KBTBD11, THY1, CLEC7A, ADAM8, PCDHAC1, NAV2, CACNA1H

Column: 12920_2019_586_MOESM8_ESM.xlsx-gene_by_patient-Unnamed_216
Caption: different sizes of differentially expressed genes for different patients (Fig. 4a and Additional file **8**)  Additional file 8: Table S7. IDASeq analysis
Genes (11): CASZ1, OAS2, ZCCHC24, FAM3B, KHK, SFXN3, PCDHB5, CYBRD1, MYEOV, APOA4, RDH16

Column: 12920_2019_586_MOESM8_ESM.xlsx-gene_by_patient-Unnamed_217
Caption: different sizes of differentially expressed genes for different patients (Fig. 4a and Additional file **8**)  Additional file 8: Table S7. IDASeq analysis
Genes (11): CXCL12, GUCY1B1, PGR, S100A9, ARNT2, MYO1F, CCDC122, SDS, RNF180, PIGR, SLC1A2

Column: 12920_2019_586_MOESM8_ESM.xlsx-gene_by_patient-Unnamed_218
Caption: different sizes of differentially expressed genes for different patients (Fig. 4a and Additional file **8**)  Additional file 8: Table S7. IDASeq analysis
Genes (11): ID1, INPP1, PDGFRB, ADGRL1, GLA, PTGER3, UNC13D, CD40, VNN2, FOXQ1, APOM

Column: 12920_2019_586_MOESM8_ESM.xlsx-gene_by_patient-Unnamed_219
Caption: different sizes of differentially expressed genes for different patients (Fig. 4a and Additional file **8**)  Additional file 8: Table S7. IDASeq analysis
Genes (11): SCUBE3, CCDC152, LGR5, LUM, CTHRC1, JMY, SPATA6L, DPYSL3, VIM, PRDM11, COL11A1

Column: 12920_2019_586_MOESM8_ESM.xlsx-gene_by_patient-Unnamed_220
Caption: different sizes of differentially expressed genes for different patients (Fig. 4a and Additional file **8**)  Additional file 8: Table S7. IDASeq analysis
Genes (11): SLC7A1, GULP1, SESN3, ZNF302, CMBL, RARRES2, ALDH4A1, FRMD6, PLN, MYO1E, VCAN

Column: 12920_2019_586_MOESM8_ESM.xlsx-gene_by_patient-Unnamed_221
Caption: different sizes of differentially expressed genes for different patients (Fig. 4a and Additional file **8**)  Additional file 8: Table S7. IDASeq analysis
Genes (11): NPL, ARHGEF16, GAMT, NUDCD2, TCIM, CCN2, ZNF462, ERBB2, KAT2B, GBP7, PTGER4

Column: 12920_2019_586_MOESM8_ESM.xlsx-gene_by_patient-Unnamed_222
Caption: different sizes of differentially expressed genes for different patients (Fig. 4a and Additional file **8**)  Additional file 8: Table S7. IDASeq analysis
Genes (11): FGL1, BTN3A2, C4BPB, BSPRY, UGT2B10, PRKCZ, CNN2, AGR3, CAVIN2, SAA2, ST14

Column: 12920_2019_586_MOESM8_ESM.xlsx-gene_by_patient-Unnamed_223
Caption: different sizes of differentially expressed genes for different patients (Fig. 4a and Additional file **8**)  Additional file 8: Table S7. IDASeq analysis
Genes (9): PFKFB3, RARRES1, MEP1A, SLC1A3, ANXA6, PODN, SELL, TSPO, PKLR

Column: 12920_2019_586_MOESM8_ESM.xlsx-gene_by_patient-Unnamed_224
Caption: different sizes of differentially expressed genes for different patients (Fig. 4a and Additional file **8**)  Additional file 8: Table S7. IDASeq analysis
Genes (11): LAMA3, LEAP2, PTK7, TMC6, MBL2, MROH1, PPP4R4, GK, CXCL5, UNC5C, DOCK11

Column: 12920_2019_586_MOESM8_ESM.xlsx-gene_by_patient-Unnamed_225
Caption: different sizes of differentially expressed genes for different patients (Fig. 4a and Additional file **8**)  Additional file 8: Table S7. IDASeq analysis
Genes (11): LAMB3, ABCB4, VSIG4, MYL9, ETNK2, CCN2, DZIP1, ID3, IRF6, GPRC5A, DDC

Column: 12920_2019_586_MOESM8_ESM.xlsx-gene_by_patient-Unnamed_226
Caption: different sizes of differentially expressed genes for different patients (Fig. 4a and Additional file **8**)  Additional file 8: Table S7. IDASeq analysis
Genes (11): BHMT, FUOM, PGLYRP2, CEP112, ID1, ITGB2, TC2N, PLEK, PTPN12, KLHL4, TMEM64

Column: 12920_2019_586_MOESM8_ESM.xlsx-gene_by_patient-Unnamed_227
Caption: different sizes of differentially expressed genes for different patients (Fig. 4a and Additional file **8**)  Additional file 8: Table S7. IDASeq analysis
Genes (11): NEIL3, LRP2, SYT13, SLAMF7, LATS2, CCDC125, ANO5, FRZB, AKR1B1, TSC22D3, SERPINA4

Column: 12920_2019_586_MOESM8_ESM.xlsx-gene_by_patient-Unnamed_228
Caption: different sizes of differentially expressed genes for different patients (Fig. 4a and Additional file **8**)  Additional file 8: Table S7. IDASeq analysis
Genes (11): SEMA5A, DDR2, ARHGAP45, RTP4, STMN2, IFI27, TCEAL4, HSD17B14, SERPINA11, FANCD2, IFT140

Column: 12920_2019_586_MOESM8_ESM.xlsx-gene_by_patient-Unnamed_229
Caption: different sizes of differentially expressed genes for different patients (Fig. 4a and Additional file **8**)  Additional file 8: Table S7. IDASeq analysis
Genes (11): CHD3, ITGAM, MTURN, CD1C, EID1, TPST2, TUBA3C, CYBB, LOXL4, COL22A1, HLA-DOA

Column: 12920_2019_586_MOESM8_ESM.xlsx-gene_by_patient-Unnamed_230
Caption: different sizes of differentially expressed genes for different patients (Fig. 4a and Additional file **8**)  Additional file 8: Table S7. IDASeq analysis
Genes (11): EMP1, XDH, APOC1, HHIP, FAAH2, F3, PLCH1, LAMC2, SGCB, PMEPA1, ANKRD18A

Column: 12920_2019_586_MOESM8_ESM.xlsx-gene_by_patient-Unnamed_231
Caption: different sizes of differentially expressed genes for different patients (Fig. 4a and Additional file **8**)  Additional file 8: Table S7. IDASeq analysis
Genes (11): GPM6A, CIART, SMOC2, CHST9, LDAF1, P2RX7, PNMA5, SSBP2, ABCA9, SLC25A19, UGT2B28

Column: 12920_2019_586_MOESM8_ESM.xlsx-gene_by_patient-Unnamed_232
Caption: different sizes of differentially expressed genes for different patients (Fig. 4a and Additional file **8**)  Additional file 8: Table S7. IDASeq analysis
Genes (11): TMEM205, CARD14, EMCN, EPN3, ADH1B, FXYD1, RGS2, ADAM33, MUC17, ODF2L, ADGRG2

Column: 12920_2019_586_MOESM8_ESM.xlsx-gene_by_patient-Unnamed_233
Caption: different sizes of differentially expressed genes for different patients (Fig. 4a and Additional file **8**)  Additional file 8: Table S7. IDASeq analysis
Genes (11): TSPAN13, LGALS3, EGF, FBXO3, GRM8, CD44, ADAMTSL2, DTNA, RNF150, SLC25A24, HMGCS2

Column: 12920_2019_586_MOESM8_ESM.xlsx-gene_by_patient-Unnamed_234
Caption: different sizes of differentially expressed genes for different patients (Fig. 4a and Additional file **8**)  Additional file 8: Table S7. IDASeq analysis
Genes (11): CLCN4, CDH17, FMO3, ARL4D, S100A6, MXD1, LRATD2, ALDH8A1, ZNF611, ABCC9, SGIP1

Column: 12920_2019_586_MOESM8_ESM.xlsx-gene_by_patient-Unnamed_235
Caption: different sizes of differentially expressed genes for different patients (Fig. 4a and Additional file **8**)  Additional file 8: Table S7. IDASeq analysis
Genes (11): PDLIM5, TM4SF20, MYH11, NCF2, TDO2, IQGAP3, SYNE1, PLCB4, ESM1, LDHD, CAPS

Column: 12920_2019_586_MOESM8_ESM.xlsx-gene_by_patient-Unnamed_236
Caption: different sizes of differentially expressed genes for different patients (Fig. 4a and Additional file **8**)  Additional file 8: Table S7. IDASeq analysis
Genes (11): ZXDB, ABAT, CD9, CD96, F12, ATP2C2, ZNF726, FBLN2, H2AC13, C1QTNF1, CCDC183

Column: 12920_2019_586_MOESM8_ESM.xlsx-gene_by_patient-Unnamed_237
Caption: different sizes of differentially expressed genes for different patients (Fig. 4a and Additional file **8**)  Additional file 8: Table S7. IDASeq analysis
Genes (11): SGCD, ARHGAP30, SLC26A2, KRT19, ZNF496, GIMAP4, SH3BP2, SEMA3C, ADGRA2, NAT8, PHLDB1

Column: 12920_2019_586_MOESM8_ESM.xlsx-gene_by_patient-Unnamed_238
Caption: different sizes of differentially expressed genes for different patients (Fig. 4a and Additional file **8**)  Additional file 8: Table S7. IDASeq analysis
Genes (11): ACSL1, BGN, PSAT1, KCND2, MRPL15, HPX, E2F8, GPC1, RADX, HCLS1, MYO7B

Column: 12920_2019_586_MOESM8_ESM.xlsx-gene_by_patient-Unnamed_239
Caption: different sizes of differentially expressed genes for different patients (Fig. 4a and Additional file **8**)  Additional file 8: Table S7. IDASeq analysis
Genes (11): INMT, C9orf72, SLC35F6, TSPAN12, FBLN2, PELI2, ADGRA2, TRPV3, LYZ, ALDH2, PIEZO2

Column: 12920_2019_586_MOESM8_ESM.xlsx-gene_by_patient-Unnamed_240
Caption: different sizes of differentially expressed genes for different patients (Fig. 4a and Additional file **8**)  Additional file 8: Table S7. IDASeq analysis
Genes (11): PCDH18, NFASC, BRD9, MGAM, CORO2A, MACROH2A2, GPRASP2, RNF180, LAMB3, SC5D, GPRASP1

Column: 12920_2019_586_MOESM8_ESM.xlsx-gene_by_patient-Unnamed_241
Caption: different sizes of differentially expressed genes for different patients (Fig. 4a and Additional file **8**)  Additional file 8: Table S7. IDASeq analysis
Genes (11): KBTBD12, PYGO1, UBASH3B, PLAAT4, CD14, SLC25A42, CAMK1D, MORN3, TSPAN12, ITGAL, FGGY

Column: 12920_2019_586_MOESM8_ESM.xlsx-gene_by_patient-Unnamed_242
Caption: different sizes of differentially expressed genes for different patients (Fig. 4a and Additional file **8**)  Additional file 8: Table S7. IDASeq analysis
Genes (10): ALDH1L1, FAM110B, ALOX5, NLRC5, TC2N, TNC, KIRREL1, FNDC5, CKS2, RGS1

Column: 12920_2019_586_MOESM8_ESM.xlsx-gene_by_patient-Unnamed_243
Caption: different sizes of differentially expressed genes for different patients (Fig. 4a and Additional file **8**)  Additional file 8: Table S7. IDASeq analysis
Genes (10): CYP2E1, CFAP251, BCO2, TRHDE, BTNL8, ELN, ZNF860, MAOB, THSD7A, FGFR2

Column: 12920_2019_586_MOESM8_ESM.xlsx-gene_by_patient-Unnamed_244
Caption: different sizes of differentially expressed genes for different patients (Fig. 4a and Additional file **8**)  Additional file 8: Table S7. IDASeq analysis
Genes (11): CCDC3, PMP22, CAPN12, NR2F2, PALS2, XPNPEP2, PRDX4, EEF1A2, SPECC1, DHTKD1, HGSNAT

Column: 12920_2019_586_MOESM8_ESM.xlsx-gene_by_patient-Unnamed_245
Caption: different sizes of differentially expressed genes for different patients (Fig. 4a and Additional file **8**)  Additional file 8: Table S7. IDASeq analysis
Genes (11): GSTO2, PCDH7, PLSCR4, PRKD1, PDK1, TSC22D3, LRP8, ZSCAN31, MYRIP, FAS, FGF21

Column: 12920_2019_586_MOESM8_ESM.xlsx-gene_by_patient-Unnamed_246
Caption: different sizes of differentially expressed genes for different patients (Fig. 4a and Additional file **8**)  Additional file 8: Table S7. IDASeq analysis
Genes (11): FUT8, CCDC149, MSMO1, SULT2A1, GNB4, SAMD9L, SLC7A2, GPNMB, PEG3, AP1G2, TM7SF2

Column: 12920_2019_586_MOESM8_ESM.xlsx-gene_by_patient-Unnamed_247
Caption: different sizes of differentially expressed genes for different patients (Fig. 4a and Additional file **8**)  Additional file 8: Table S7. IDASeq analysis
Genes (11): TRANK1, HACD1, DLG3, C1QA, ZNF729, LRATD2, IL7R, PDE1A, C6orf141, SDC2, GPC5

Column: 12920_2019_586_MOESM8_ESM.xlsx-gene_by_patient-Unnamed_248
Caption: different sizes of differentially expressed genes for different patients (Fig. 4a and Additional file **8**)  Additional file 8: Table S7. IDASeq analysis
Genes (11): TKTL1, FCN1, UNC119B, ABCA10, CD83, MUC5B, SLC22A9, VSIG4, DNAJC12, SMIM30, SMARCAD1

Column: 12920_2019_586_MOESM8_ESM.xlsx-gene_by_patient-Unnamed_249
Caption: different sizes of differentially expressed genes for different patients (Fig. 4a and Additional file **8**)  Additional file 8: Table S7. IDASeq analysis
Genes (10): SEC14L2, MEST, DEPDC1B, PRELID2, ANKRD29, BST2, VNN1, MSR1, JAKMIP3, SFRP1

Column: 12920_2019_586_MOESM8_ESM.xlsx-gene_by_patient-Unnamed_250
Caption: different sizes of differentially expressed genes for different patients (Fig. 4a and Additional file **8**)  Additional file 8: Table S7. IDASeq analysis
Genes (11): TM4SF18, GRPEL1, ITM2A, CYP4A11, CCN2, PRRG4, AMOTL2, PDLIM3, CPS1, TDO2, PLBD1

Column: 12920_2019_586_MOESM8_ESM.xlsx-gene_by_patient-Unnamed_251
Caption: different sizes of differentially expressed genes for different patients (Fig. 4a and Additional file **8**)  Additional file 8: Table S7. IDASeq analysis
Genes (11): CLDN10, GIMAP6, LRRK2, ATP7B, COL11A1, FADS2, SLC9A9, FAM174B, SARDH, PI15, SULT1C2

Column: 12920_2019_586_MOESM8_ESM.xlsx-gene_by_patient-Unnamed_252
Caption: different sizes of differentially expressed genes for different patients (Fig. 4a and Additional file **8**)  Additional file 8: Table S7. IDASeq analysis
Genes (10): ITPR3, USH1C, AUTS2, ARRDC2, HLA-F, PELI2, SLC2A12, NAV3, IGFBP5, PCDHGB2

Column: 12920_2019_586_MOESM8_ESM.xlsx-gene_by_patient-Unnamed_253
Caption: different sizes of differentially expressed genes for different patients (Fig. 4a and Additional file **8**)  Additional file 8: Table S7. IDASeq analysis
Genes (10): PLAU, AP1M2, PLA2G3, RORB, KLHL6, GPX8, PDGFA, EPSTI1, ACAT1, ADH1A

Column: 12920_2019_586_MOESM8_ESM.xlsx-gene_by_patient-Unnamed_254
Caption: different sizes of differentially expressed genes for different patients (Fig. 4a and Additional file **8**)  Additional file 8: Table S7. IDASeq analysis
Genes (11): C6orf132, PDZK1, SLC7A2, RORC, DOCK2, FGFR1, LAIR1, SLC22A8, HS6ST2, GASK1B, SERINC2

Column: 12920_2019_586_MOESM8_ESM.xlsx-gene_by_patient-Unnamed_255
Caption: different sizes of differentially expressed genes for different patients (Fig. 4a and Additional file **8**)  Additional file 8: Table S7. IDASeq analysis
Genes (11): CD81, SPX, JUP, GSTM3, IGFBP1, GLYAT, COG1, FAP, DRD4, COX7B2, GPRIN3

Column: 12920_2019_586_MOESM8_ESM.xlsx-gene_by_patient-Unnamed_256
Caption: different sizes of differentially expressed genes for different patients (Fig. 4a and Additional file **8**)  Additional file 8: Table S7. IDASeq analysis
Genes (10): DUSP4, TNFRSF1B, RCAN2, ORC6, RNF183, CFAP107, KLB, TOP6BL, PCDH7, HSD17B2

Column: 12920_2019_586_MOESM8_ESM.xlsx-gene_by_patient-Unnamed_257
Caption: different sizes of differentially expressed genes for different patients (Fig. 4a and Additional file **8**)  Additional file 8: Table S7. IDASeq analysis
Genes (11): LCP2, JAG1, IKBIP, CDHR2, CYP2J2, LOXL1, PAPLN, GPR176, FAM3B, TMEM156, NQO1

Column: 12920_2019_586_MOESM8_ESM.xlsx-gene_by_patient-Unnamed_258
Caption: different sizes of differentially expressed genes for different patients (Fig. 4a and Additional file **8**)  Additional file 8: Table S7. IDASeq analysis
Genes (11): MSH3, PRNP, ITPR3, PKDCC, APOL3, FIBIN, CORO1A, TUBA3C, C1QB, CYP21A2, CNTNAP1

Column: 12920_2019_586_MOESM8_ESM.xlsx-gene_by_patient-Unnamed_259
Caption: different sizes of differentially expressed genes for different patients (Fig. 4a and Additional file **8**)  Additional file 8: Table S7. IDASeq analysis
Genes (11): CUEDC1, INSIG2, EMILIN2, USH1C, SVEP1, HECW2, PLTP, KHK, AQP1, IGF1R, COL3A1

Column: 12920_2019_586_MOESM8_ESM.xlsx-gene_by_patient-Unnamed_260
Caption: different sizes of differentially expressed genes for different patients (Fig. 4a and Additional file **8**)  Additional file 8: Table S7. IDASeq analysis
Genes (11): CYP4A11, PHLDB1, IL22RA1, ZNF518B, WFDC2, CELF2, SLC1A7, RNF170, ANK2, ARHGAP15, SORT1

Column: 12920_2019_586_MOESM8_ESM.xlsx-gene_by_patient-Unnamed_261
Caption: different sizes of differentially expressed genes for different patients (Fig. 4a and Additional file **8**)  Additional file 8: Table S7. IDASeq analysis
Genes (11): CCDC80, CEP55, PPP1R16A, SERPINF1, GYS1, CCR2, LMO7, HLA-DRB1, ADAMTS20, TMTC1, MXRA5

Column: 12920_2019_586_MOESM8_ESM.xlsx-gene_by_patient-Unnamed_262
Caption: different sizes of differentially expressed genes for different patients (Fig. 4a and Additional file **8**)  Additional file 8: Table S7. IDASeq analysis
Genes (11): EPHX1, OAF, KLF7, SGO2, CXCL9, BCL2L14, CFAP418, ITK, TFDP1, HSPA2, TTC39C

Column: 12920_2019_586_MOESM8_ESM.xlsx-gene_by_patient-Unnamed_263
Caption: different sizes of differentially expressed genes for different patients (Fig. 4a and Additional file **8**)  Additional file 8: Table S7. IDASeq analysis
Genes (11): SLC43A2, NIBAN1, PAQR8, FKBP10, SYPL2, TANC2, TLNRD1, BAALC, HAO1, LBH, CCDC102B

Column: 12920_2019_586_MOESM8_ESM.xlsx-gene_by_patient-Unnamed_264
Caption: different sizes of differentially expressed genes for different patients (Fig. 4a and Additional file **8**)  Additional file 8: Table S7. IDASeq analysis
Genes (11): ITIH3, CD38, TTC6, MYL9, ASPN, KLHL4, TSHZ2, LTBP2, DMD, LGALS1, CDK19
